Paper: PMC11027113
Gene lists read by software from the paper's tables and supplementary files (Rummagene). Names were converted to human gene symbols, whatever the organism studied; row order is not kept.

Column: ol-27-06-14390.nxml-Table_I-Related_molecule
Genes (8): EGFR IFNA1 IL17RD RIPK3 TLR4 TLR9 TNFRSF1A TNFRSF1B
